Paper: PMC7229558
Gene lists read by software from the paper's tables and supplementary files (Rummagene). Names were converted to human gene symbols, whatever the organism studied; row order is not kept.

Column: IJG2020-4708152.nxml--Gene
Caption: Min2, and PChiB, when analysing the data set. The numerical results are displayed in **Table 8**  p values of tests PChiP, SSUP, Min2, and PChiB when analysing 7 genesGALNT2LPLABCA1LIPCCETPLCATLIPG
Genes (7): ABCA1, CETP, GALNT2, LCAT, LIPC, LIPG, LPL
